Paper: PMC13333458
Source: Rummagene, which extracts columns of genes from supplementary tables. Genes are given as human symbols even where the study used another organism, and not in the table's order.

Column: Table2.xlsx-Supplementary_Table2-Gene
Genes (777): COMP, C8A, TRIM9, CENPF, MCM4, KIF2C, CDKN3, KIF18B, CD4, ADRB1, RAB11FIP4, GNAO1, H2AC25, ST6GALNAC2, TM4SF20, MCM6, FBP1, LMNB1, SLC16A5, OTOGL, FMO1, ENPP4, FCN3, CD177, CYP2C9, TTK, ARL6IP1, IFITM1, HP, CBX2, ANLN, CKAP2L, CDKN2A, ARG1, CENPA, CES4A, CENPI, SOBP, DIPK1C, PBLD, B4GALNT2, MSL3B, RIC3, PRSS56, CRIP3, OLFML3, MYH4, ARHGAP11A, CD160, COL5A1, ASPM, KIF11, ACKR3, SEC14L2, LYVE1, ABCA9, CSMD1, TMEM98, SLC6A8, CDCA2, CXCL12, SFRP5, TMEM25, TRIP13, TUBB4A, CKS1B, GPT2, GLMP, TFDP3, CYP2J2, ORM2, CD109, EEPD1, FBXO21, EXO1, SLC26A3, PTTG1, ABCC4, MMP11, ECT2, LCAT, CYP1A2, CYP27C1, KCNK5, CSF3R, RACGAP1, SLC9D1, NCAPH, ERFE, UGT2B10, PLAU, ANG, PLAC8, PHAF1, OLFML2B, ROR2, CCNB1, FYB2, CHST4, VCAN, SPAG5, ZSCAN31, COL4A1, SLC44A5, LRRK2, PRAMEF4, REG3A, TTC36, FAM222A, UGT1A10, RSPO3, ANKRD55, KAZN, CENPE, LECT2, CCDC34, MT1E, SCP2, S100A10, SLC6A13, UGT2B7, GPRC5A, MBL2, CCL20, ROBO1, TP53I3, CCNB2, ITGA6, ICAM1, TBC1D16, CLVS2, TCP10L, TAT, COL1A1, NAT1, PROM1, SCGB3A1, JUN, EBPL, TMEM150B, SPTBN2, PAGE2B, B4GALNT4, PTGFRN, GSTZ1, DNHD1, LGALS3, SLITRK3, MXRA7, ABCD1, LOXL4, SNX22, RNF157, PON3, MCF2L2, DEPDC7, EEF1A2, PODXL2, RNASEH2A, TICRR, MARCO, ASPG, UBE2S, ABCC8, NRG1, IDO2, STC2, C1orf198, CXCL2, KRT17, MT1X, CENPL, HHIPL2, UGT1A6, SLC1A2, CD1D, SLC6A19, HOXA10, MTHFD1L, IP6K3, RTN4R, ADAMTS13, CD244, AKR1B10, PDGFA, COCH, COL8A1, PDIA6, CASR, MMP24OS, TSKU, DRC10, APOF, PNPLA7, CYP3A43, FCN2, JCHAIN, ITLN1, CDC6, MGAM2, KIF14, RABIF, HAMP, CCNP, OAT, JCAD, SCUBE1, S100P, SLCO1B3, FANCI, SMYD3, FABP1, SGCE, EFHC2, MYOM2, KIF23, CDCA5, CTSK, HBA2, TCF19, CDC7, CENPU, SSTR5, MT1A, GPSM1, NCAPG2, CHAF1A, LAMC1, PLP2, SAA1, GCGR, RUSC1, CPEB3, ANXA10, CDKN2B, QPCT, CDH12, ACSM3, PRRT4, C2CD4A, ASS1, PGM2, CCDC170, UPK3A, LYZ, PLCB1, NR1I2, CLDN2, CDC25A, CYP2B6, IL17D, GNG4, MT-ATP8, BLZF1, STXBP6, LGALS9C, HSPA1B, CYP2C19, IGF2BP3, PCK1, HTR3A, NTF3, ADM2, TPX2, SEC31B, POLR3C, SLC29A1, PDSS1, OR2I1, ENTREP3, WDR72, ENPP3, SULT1C2, KEL, IGSF3, MSTO1, NEB, IGFBP1, CLDN10, CLCN1, LPA, BNIP5, CHAF1B, B3GNT5, KLRD1, MAEL, IDNK, CSTA, GINS4, XPR1, CENPW, ADRA1A, CAPG, SLC45A4, FEN1, GCH1, DUSP9, FDCSP, ITPKA, SORD, COX7B2, TUBA1A, THY1, ALB, CFP, ARL4A, AURKA, LIPC, ECM1, TMIE, CGREF1, ADGRG7, FCRL3, TTYH3, PROZ, MAGEC2, MCM3, TTC39A, CPLX2, LOXL2, NAT2, GPR161, RCAN1, CYP3A4, RAP2A, MKI67, MRAP2, SH3PXD2B, MT1F, IGF2BP1, AHNAK2, SLC23A2, NPY1R, HJURP, HGFAC, TOP2A, CDC20, TRIM50, UBD, CYP2A7, MT1G, C1R, SLC29A4, MT2A, ST3GAL6, WSCD1, CYP17A1, C9, ABLIM3, BIRC5, TRIM31, CD5L, OTUB2, SUSD4, TRAIP, DARS2, KIFC1, FSTL4, PGC, ZFP1, MAP7D2, COL15A1, IGFALS, PHYHD1, CAMK2A, CLEC4M, TPBGL, ORM1, GABRD, PLGLB1, LHX9, SEMA6D, MAPK8IP2, ULBP1, KIF18A, PAGE2, TUT7, FOXO1, APLN, KIF15, NXPH4, DMBT1, NQO1, DUOXA2, PCSK1N, ADH1C, PBK, HHIP, CKAP2, KCNJ16, CDC45, MYO18B, APC2, AKR7L, NT5DC2, PTP4A3, SLPI, CYP26A1, KIF20A, GLYAT, ARMCX3, ACOT12, PNMA5, ISX, MYRIP, LOX, LPL, PKHD1, NADK2, LAMB3, KISS1R, HSD17B14, MIOX, LTBP2, SMC1B, CLEC4G, ALDH8A1, ZFR2, ESR1, DIO2, CYP39A1, CSPG5, YBX2, ITGA2B, SULF1, SKA3, ERICH5, ADH4, XRCC2, SLC25A18, ESRRG, PSPH, RRM2, KIF4A, ORC6, PITX1, CAP2, SIGLEC1, PDGFC, MAFA, SFN, THBS2, ID2, FGD6, CELF4, EBF2, WDHD1, H4C8, KCNH2, SPC24, ZWINT, MUC13, PTMS, ABCA12, SKA1, CYP1A1, GALNT3, F2RL3, SSUH2, AADAT, MYO16, UCK2, ADH6, TDRKH, DIPK2B, HOXA5, CHEK1, GPC3, ATP13A4, GNAZ, MELK, SACK1F, FHAD1, MCM10, N4BP2L1, LRAT, TEKT1, LY6E, KDM8, SOX4, SAA2, ZIC5, AKR1B15, FOXM1, SSX1, KCND3, FGF12, POSTN, MAGEA6, SLC2A5, APCDD1, ZBTB12, ACSL4, CERS2, MISP, VIPR1, AMZ1, TDO2, PEG10, DQX1, LDHD, GREM2, CCNA2, RANBP3L, STAB2, TRIM71, ZC3H13, MT-ND6, ERLIN1, MZB1, PRR11, COL4A2, NR3C2, PTH2R, GALNT5, TMEM82, ESM1, CLEC1B, DEPDC1, ACSL1, BCHE, DNASE1L3, BHMT, MAGEA1, UBE2C, PAGE5, ASPDH, MT1H, LRRN4CL, DCAF4L2, ID1, SGO1, CDCA8, PDLIM3, TCIM, SFRP4, ITGA2, CA12, HBB, TRO, STRIP2, DNAJC12, CNDP1, GPR35, SIGLEC15, STMND1, ACAA1, FRMPD1, RBP5, GBA1, ITGAD, PLK4, DHRS1, MAPK4, ARHGEF39, PEA15, ANGPTL6, PDK4, ALLC, TNNT2, CXCL14, UBQLN4, CYP4A22, RMI2, ALDH2, BTNL8, SOCS2, COL5A2, CRHBP, KRT23, NUSAP1, POGLUT2, SPINK1, ERRFI1, INSIG1, CDKN2C, ZIC2, DUOX1, ASF1B, CCHCR1, DHODH, IGF2BP2, EPB41L4B, CEMIP, CDC25C, GTSE1, LAMA4, SGO2, DIRAS3, RAD51AP1, FBXO43, SSC4D, UBE2T, FSTL3, ACTN2, MOGAT2, FLVCR1, SLC7A11, MCM2, GRAMD1C, PADI1, POLE2, GIPC2, LILRB5, DLEC1, CHRM3, CCDC80, TPRG1, BRIP1, MDK, NDRG1, NCAPG, AOX1, CELSR3, ZNF385B, SATB1, ILF2, NDC80, HOOK1, HSF2BP, CDT1, PRC1, HLF, LDLR, FAM111B, ADH1B, FAM171B, FRAS1, PLVAP, GPHRB, SEMA3F, PIEZO2, TMEM132A, C1QL1, QDPR, ALKAL2, MEX3A, VKORC1, KPNA2, GTSF1, HKDC1, CYP2E1, BUB1, RRS1, COLEC12, GAREM2, HMGCL, RECQL4, SLC5A1, FREM2, GXYLT2, CDK1, HOGA1, TFPI2, DPF3, RELN, TRIM47, GADD45B, CLGN, P4HA2, TSACC, PLEKHG6, SLC26A6, VANGL1, SLC22A31, COL5A3, TROAP, SLC1A3, TMEM106C, IL1RAP, HOXA3, MEP1A, TRIM54, GABRE, ALDH4A1, CTH, DBH, PTGFR, COL11A1, AKR1C3, NKG7, REG1A, GABARAPL1, MT1M, MYBL2, CETP, STARD4, CLCNKA, KCNJ15, CA8, GRIK4, ECEL1, SLC38A2, PRAME, RAB3B, GINS1, C21orf58, GRID1, HELLS, PLXNC1, KCNN2, MAPK12, HEPACAM, SHBG, ARFGEF3, E2F1, WNK4, MAT1A, DTL, TTYH2, RIBC2, MYO1A, ADH1A, DCXR, PITPNM3, TRIM16, SEZ6, PRIM1, VXN, ENAH, RDH16, DHRS2, MACROD1, CPXM1, PLEKHS1, HAAO, SKAP1, CYP1B1, EGLN3, HOXA13, ANKS6, CLDN11, BMPER, GPD1, WDR76, CYP2C8, CTHRC1, RBP4, PYGB, MPZL1, MGAM, TGM3, VSIG10, TUBA1B, CKB, TMPRSS9, OIT3, EDIL3, APOC1, NELFE, CYP4A11, AKR7A3, EHHADH, FUT2, SCARA3, COLEC10, BUB1B, CLSPN, SGSM1, ELFN2, DLGAP5, LAPTM4B, APOA4, TBX18, NEK2, CYP8B1, E2F8, TK1, IQGAP3, TMEM145, FAP, EPS8L3, SLC25A47, WDR62, CENPM, NUF2, LIFR
